Paper: PMC3891998
Source: Rummagene, which extracts columns of genes from supplementary tables. Genes are given as human symbols even where the study used another organism, and not in the table's order.

Column: 1750-1172-8-197-S6.xlsx-Sheet1-Table_S5_Ratios_of_various_housekeeping_genes_observed_in_microarray_analysis
Caption: microarray analysis using Affymetrix microarrays of Human Genome U133 Plus 2.0. A total of 2**6**  Additional file 6: Table S5Ratios of various housekeeping genes observed in microarray analysis  Click here for file
Genes (8): ACTB, B2M, GAPDH, PPIA, RPLP1, RPLP2, RPS18, TBP

Column: 1750-1172-8-197-S7.xlsx-Sheet1-Unnamed_1
Caption: analysis; the changed transcripts must have met cut-offs in both LC1 and LC2. Among 20**7**  Additional file 7: Table S6Differentially expressed genes in TGCV patient cells  Click here for file
Genes (237): ABCA8, ACAN, ACKR3, ACVR2A, ADAMTS5, ADAMTS9, ADARB1, ADRA2A, AIG1, AKAP19, AKR1C3, ANGPTL2, ANKRD42, ANKRD6, ANO4, AP1S2, APCDD1, ARHGAP29, ARMC5, ARMC7, ARMC9, ASPN, ATF7, ATOH8, ATP5F1D, ATP5PO, AUTS2, BCL11B, BDKRB2, C1QTNF3, C1R, CADM1, CALHM6, CCBE1, CCN4, CD163L1, CDO1, CEBPD, CFAP251, CH25H, CLCN4, CLDN11, CLEC2B, CLEC3B, CLGN, CLIC3, COL12A1, COL18A1, COL27A1, CRACR2A, CRISPLD2, CRYBB2, CTSC, CXCL12, CYP27C1, DCBLD2, DEPTOR, DMD, DNAJB4, DNAJC6, DNER, DOK5, DPP4, DUSP6, E2F7, EBF1, EIF2AK4, ELOVL5, EMB, EN1, ENPP2, ENTPD7, EP300, EPHB1, EXPH5, F10, FBLN1, FBLN2, FBN2, FGD4, FGFR1OP2, FGL2, FHL1, FIBIN, FLG, FLT3LG, FOXC1, FYN, FZD1, GABARAPL1, GALNT12, GALNT15, GAS7, GATA6, GCH1, GIGYF2, GJA3, GLCCI1, GOLGB1, GPATCH2L, GSTO2, HCLS1, HDAC9, HECTD2, HEG1, HERC3, HNMT, HOXA10, HOXA13, HPCAL1, HSPB6, HTR2A, IDS, IGDCC4, IGF2BP3, IL13RA2, IL1R1, IL27RA, INPP4B, INPP5A, ITGA4, ITGBL1, JCAD, KCNE4, KLF5, LAMA1, LAMA2, LRP8, LRRC32, LTV1, MACIR, MAMDC2, MAN1C1, MAP3K12, MAP3K8, MAPK13, MC4R, MDM2, MEST, MFAP5, MGARP, MKX, MMP1, MN1, MOCOS, MYEF2, NCAM1, NEDD4L, NEIL2, NFIA, NFIB, NR3C2, NRG1, OLR1, PARP10, PARP8, PAX3, PCDH7, PCSK5, PDE1C, PDE4B, PHLDA1, PHLDA2, PKDCC, PKIA, PLA2G4A, PLCE1, PLXNC1, PM20D2, PMAIP1, PODN, PPM1K, PRDM1, PRKAR2B, PRUNE2, PTGIS, PTGS1, PTGS2, PTPRR, RAB27B, RAC3, RCOR3, RGS20, RHOJ, ROR1, RSPO3, RUBCNL, RUNX1, SCRG1, SERPINF1, SERPING1, SETD9, SH2D5, SLC16A6, SLC25A37, SLC7A11, SLC8A1, SLIT2, SLIT3, SORBS2, SOX4, SPIDR, STC1, STMP1, SYBU, TAF9B, TBX1, TBX3, TCEAL7, TFAP2C, TGFB2, THBD, TIAM1, TIPARP, TNFAIP8, TNFRSF21, TNFSF13, TNFSF4, TOM1L1, TPCN2, TSHZ2, UCP2, UGP2, VSIR, WFDC1, WNT2, WNT3, WNT5A, WNT5B, XRCC4, YIPF4, ZCCHC7, ZFPM2, ZIC1, ZNF185, ZNF19, ZNF382

Column: 1750-1172-8-197-S3.xlsx-Sheet1-Unnamed_1
Caption: Complete information (so-called transition list) about the selected peptides is presented in Additional file **3**  Additional file 3: Table S3Sequences and SRM transitions of target peptide for 20 proteins  Click here for file
Genes (20): ALDH1B1, ARMC9, COL18A1, COL8A1, CTHRC1, DDX3Y, DPP4, EHD3, FABP3, FLG, GREM1, ITGA11, ITGA6, LMCD1, MOCOS, MRPS28, NT5DC3, PLIN2, RPS4Y1, TRPV2

Column: 1750-1172-8-197.nxml--Symbol
Caption: there were only two quantified peptides, individual peptides must have met the cut-off value (>**1**)  Differentially expressed proteins in TGCV patient cellsFLGCTHRC1ALDH1B1RPS4Y1ITGA11PLIN2MOCOSDDX3YLMCD1ITGA6NNMTGFPT2MMEMETBAIAP2TSC22D2VWA8MRPS28COL18A1ARMC9FABP3TRPV2COL8A1NT5DC3GREM1DPP4EHD3CRABP2ALDH3A2TUBA4APTGS1PRDX6ASS1NUDT2FADS2COL6A3OGFRSQRDLFDFT1ACOX2PDE1CNME3LAMB1AKR1B1CSPG4GPNMBTTYH3S100A4PON2DHCR24KCTD12MALT1PLCD3
Genes (53): ACOX2, AKR1B1, ALDH1B1, ALDH3A2, ARMC9, ASS1, BAIAP2, COL18A1, COL6A3, COL8A1, CRABP2, CSPG4, CTHRC1, DDX3Y, DHCR24, DPP4, EHD3, FABP3, FADS2, FDFT1, FLG, GFPT2, GPNMB, GREM1, ITGA11, ITGA6, KCTD12, LAMB1, LMCD1, MALT1, MET, MME, MOCOS, MRPS28, NME3, NNMT, NT5DC3, NUDT2, OGFR, PDE1C, PLCD3, PLIN2, PON2, PRDX6, PTGS1, RPS4Y1, S100A4, SQOR, TRPV2, TSC22D2, TTYH3, TUBA4A, VWA8
